Gene lists read by software from the paper's tables and supplementary files (Rummagene). Names were converted to human gene symbols, whatever the organism studied; row order is not kept.

Genes (168): ZNF804A, IFT122, MAP3K11, ERICH6B, GYS1, UNG, UGT1A9, LAMA4, ALK, SLC45A4, ZNF678, DDC, GK2, SLC6A15, MYBPC2, HMGCS1, CFAP54, TMEM132D, PLXNA2, IFIT5, MAML2, DSG3, BSN, PIK3CA, ASXL2, ANAPC1, CASKIN1, PTPN2, ZNF681, GUCA1B, CLGN, MEGF8, GSTM2, P2RY13, DECR1, MEIKIN, CDRT15L2, CPA6, ZBTB7A, PER2, ZNF716, PTPRN, LTN1, FNDC1, LIPK, PEAK3, CCL26, SLC25A10, CD1E, KRABD2, CCDC186, GFM2, CDC42BPG, BRAF, SH2D7, ADHFE1, FAT3, FAS, PHLPP1, RAD23A, PARP4, PTK6, SHROOM2, HIVEP3, ATP2A1, RAD51AP2, SIGLEC6, PHOX2A, TRPM2, PODXL, PHF3, ZNF426, FHL5, NLRP5, CFAP92, PEPD, KANK4, MRC2, APOBEC3B, FAM20C, SRRM1, SLC46A1, DCUN1D1, DRC7, RBFOX1, DGAT2, SLC9B1, EIF1AD, PDGFA, KNDC1, PCDHB10, H2BC3, UST, DNTTIP1, MGAT4D, ZNF599, GAGE12J, SSTR3, CEP192, PPP4C, BMP6, NPR1, GRHL2, NPFF, BRINP2, CPXCR1, UBR4, HOXD1, STT3B, TMEM108, FCHO1, C1orf167, ACER1, SPTLC2, ARID2, LTBP4, TGDS, DHX15, SORCS3, ZNF865, ADAMTS16, IGFN1, RYK, VWA5B1, FGF14, EVPL, MYO7B, OR4C46, SLC12A1, CCDC3, ARID1A, C4orf54, KIF15, HEPACAM2, NSD2, PABPC3, PSMB4, MCF2L, DPCD, PTPRQ, RNF150, RPL10, MEN1, COL19A1, MUC16, SERTAD2, CCT8, KLK15, SALL1, L1TD1, ANKRD36C, ACVR2A, DPEP3, NPBWR1, IKZF5, PDZRN3, NKD1, PFKL, SZT2, ADAMTS14, USP17L1, RSL24D1, CHST12, MUC5AC, DCLK1, DCAF12L2, FCAMR, TMEM132C
Column: 41598_2025_95142_MOESM3_ESM.csv--Unnamed_2

Genes (138): PAX3, NSD3, NFE2L2, GRID2IP, SCGB2B2, ATP13A5, OR56A3, MTMR7, HRNR, ZNF90, DCDC2B, CILP, PRAMEF15, NFAT5, NRXN1, ZFHX3, WIPF3, HSPA14, STAB1, LRP2, ABCG4, F5, TSHZ1, PIP5K1C, VPS13B, TOR4A, PGAP1, PEG3, PLCH1, VPS37B, BSN, KIF20B, COL25A1, DPYS, ZNF878, UHRF2, PARG, GRM3, PASD1, OBSL1, CHMP4B, CCDC39, ITGA7, UMOD, SLC26A3, NUCB1, RIGI, LRGUK, RASIP1, RBM42, SGK2, ESRP1, KIAA1958, SSC5D, ARHGAP39, ANGPTL4, KRTAP5-8, ANKRD11, SLC45A2, ASCL4, CACNA1G, NBEA, PHLDB1, PPP1R9A, ITPRID2, RAPGEFL1, GABBR2, CUX1, ZP1, ZNF366, DEAF1, OTOP1, C4orf54, CTSH, PPFIA3, GALNT8, SPIRE2, MATN4, MIB2, MUC12, ZNF316, BRINP2, GFRA2, PCDHB2, OR52E2, PLEKHG5, KALRN, TRIM58, APCDD1, MAP4K1, SPTA1, ITIH5, ANK3, DYSF, ANAPC1, ZNF99, TMCO6, CIMAP1A, POLA2, FCN1, STIM1, TP53, PTTG2, DGCR2, SAMD1, DRD3, CEP290, ADORA2B, ADAM29, RIMS2, ZNF492, TAF5L, GGA3, FGFR2, MUC5B, SLC1A3, MXRA5, LRRIQ1, AEBP2, RXRG, PORCN, DAOA, MUC5AC, KRT72, ROBO2, NEFM, GPR132, CHST12, MBP, CNTNAP5, LRRC3B, EPB41L1, ATP2A3, ROBO1, FAT3, PHF24, MTR, NHSL2
Column: 41598_2025_95142_MOESM4_ESM.csv--Unnamed_2

Genes (194): ERICH3, HERC2, OR5H1, ACOX1, DIS3L, STK11IP, KRT86, FANCA, KCNC3, KIFBP, SCN9A, SLC2A3, CDH17, FBXO34, KCNC4, TRIM48, ZFHX4, CSMD3, WNT10A, TRPC4, PRAMEF15, PCDH17, NCBP3, SEC16B, NDUFS5, CAVIN2, PTPN3, COL12A1, AFF4, NCKAP5, SH2B2, STXBP4, HOXD13, TMEM87B, SIDT1, CLNK, ARVCF, EPHA2, SLC10A6, CYP2W1, MAP1S, ZNF66, ADARB1, EYS, SCYGR6, COQ8B, POTEE, PLEC, DNAH5, ATP13A2, TMIGD3, UBR5, FOXD4L1, TUBG2, LPIN2, SCN5A, IL36R, LNPK, GPLD1, KIAA0319L, DDX6, MLLT10, N4BP2, PREX2, KMT2C, TYK2, DNAH14, FLYWCH1, CTIF, HHLA1, KIF2C, ST3GAL3, TMEM161B, RBM10, PIP5K1C, NAALADL2, POLH, PDZD4, TLX3, ZNF692, TSNAX, GBF1, PAK5, TRIM49C, DCAF13, USH2A, TINAGL1, MPDZ, SEMA3G, RRP7A, MMP24, TMED1, ADAMTS2, DYNC1H1, GNAS, OR8G5, ZNF208, IQCE, CEP131, KCNK3, HCN1, TRPA1, PTCD2, CEP192, ITGAX, KCNH4, TUBB8B, TAF1C, CHD8, TTN, GLCE, ATG2B, MAP2, TAS1R1, RP1L1, LRP1B, MATN1, PRR36, ATG4B, PRDM13, BTBD10, FOSL2, TAOK3, PCDHB4, PCBP1, ZNF536, CACNA2D1, USP33, DNASE1, CLIP3, LAD1, CDC5L, FCRL5, HOMER3, ABCA10, DSPP, TMEM63B, SEL1L3, KCNH5, CBARP, ROBO2, FOLR3, GFPT2, ADAMTS4, CAPNS1, CUL1, USP37, MUC5B, PRPF4, SZT2, SIGLEC7, SEC24B, ANGEL1, RSF1, JPH1, TFPI2, FREM1, OSGEP, RGS6, SAMD9, PLG, DOCK1, ZNF462, TASOR2, EIF2AK3, IKBIP, PKD1L3, PCDHB3, PCDH15, LAMB3, UNC13A, ADRA2B, OR52B6, SPIRE2, RALY, CFAP54, RAB14, RYR1, ATP8B3, PCM1, COL14A1, CHST2, TIMM50, SOAT2, MICALL1, NLGN1, EIF5A, FAT3, CD109, RBMX, TMEM131, ANKRD27, FAM186A, RERG
Column: 41598_2025_95142_MOESM5_ESM.csv--Unnamed_2

Genes (168): NHERF2, SLC22A6, USP11, CARMIL1, LGALS9B, MALRD1, DBX1, TBXAS1, CDH23, ZNF600, FANCM, UBXN11, STIL, FIZ1, LRP1B, TAF1L, CD69, PLD6, KLHL40, ZNF396, COL4A3, TEX101, OR6T1, OPRK1, WIPI2, BCDIN3D, PABPC5, PKHD1L1, IRF2BPL, MYEOV, POF1B, SLC1A3, DNAH5, DPF1, IP6K2, ACTN2, FCRL3, ZGLP1, COG2, LY6K, POT1, RNF217, LTBP2, GOLGA6L2, PTGFRN, PSME4, CASKIN1, CCL23, ITFG2, GOLGA6L6, SLC37A3, RNF17, MRTO4, TGM5, PCDH17, USP7, SLC4A2, M1AP, RIOX2, COL1A1, TRRAP, ADAMTS18, COL5A3, CLEC4A, TMEM169, SOS1, G6PC1, USF2, SCN10A, MIDEAS, EEF2KMT, ITGA9, OR5AS1, CHD3, KLF2, MAPK8IP3, WTIP, THSD4, RHPN2, NCOA1, MTRR, NKX2-3, YWHAZ, CSPG4, OTOP1, MST1R, BCAT1, MTO1, POTEH, FSD2, ATN1, KCNA3, EXOSC6, MORC3, UBP1, IRX3, NCOR2, CNBD1, TASP1, TP53, DDR2, KCNK6, CUX2, IL17RA, TBX5, DNAH17, TMX4, SMTN, DSCAML1, MARK3, RASGRF1, IMPG1, ZFHX4, TRIP11, RHBDF2, TRPM5, SLC4A7, XRN2, SAMD5, MTUS2, IRX2, RHBDL1, ZFYVE9, PADI3, CHRD, CDC42BPG, WDR97, ELAC1, NPIPB5, SLC25A40, CLSTN2, AHDC1, KLHL34, HDGFL2, ATG2A, KLHL14, PLCG2, TTLL8, GABRA6, CXXC5, RAD51AP2, OR4A15, MN1, GLRA1, EHBP1L1, NOD2, IL36R, UHMK1, SFTPA2, LARP1B, CDC14C, LY75-CD302, AMOTL1, DMBT1, OR8B8, GPATCH1, COL4A5, SARM1, MDN1, SND1, NOTCH1, H4C8, CXorf58, KCNC3, WDFY1, EBAG9, CBL, OBSCN
Column: 41598_2025_95142_MOESM6_ESM.csv--Unnamed_2

Genes (94): NCAN, PPP1R42, MFAP3L, TTN, STX5, NR5A1, NBPF10, HNRNPC, DNAH1, ANKLE2, CACNA1E, CERS3, PDCD6IP, SLC9C2, GRAMD1A, PTPRN2, CFAP74, MYBPC1, SRD5A1, ZNF549, RSBN1, SALL2, OLFM4, CIC, FLT3, ARID3B, RETSAT, CHGB, FLG, OAS3, VAT1, ANK2, NIPA2, HNRNPA1L3, OR5AS1, TXNDC2, SPRY1, UBE3A, PLEC, PLEKHA6, PRDM2, TP53, EPB41L3, TRIM67, MYH8, PLEKHH3, CDC14C, FSIP1, ELAVL4, SLFN12L, AMPD1, MARCHF6, OR52N1, ABCA12, CACNA1A, RRAD, SCLY, PPP1CA, IQSEC1, ACTA1, TTLL13, SMAD4, SMG1, BLTP3B, SAP130, CHRM5, ANKRD34B, UBR3, CADM1, ZNF581, CATSPER1, LTK, TEX11, ELF3, NLRC5, HOOK3, SLC12A1, MYH6, LRFN5, BGLAP, SMARCAL1, PODN, PEAK1, ZFHX4, XAB2, ARID1A, CMKLR1, TIMM21, GRIN3A, CRYM, ZNF345, CTSE, ZNF729, ANAPC2
Column: 41598_2025_95142_MOESM7_ESM.csv--Unnamed_2

Genes (256): CCER1, RHD, ZNF583, RNF150, RBMXL3, COL4A2, SMPD1, SDK1, ZSCAN5B, SGK3, TCEA3, NOS2, DNAH5, CCDC17, CC2D2B, SRRD, CYP4Z1, TRHR, CASZ1, RAB39B, CSNK2A3, CXCR3, KRTAP5-11, UBE2Q1, CHAF1A, SEPTIN8, HCLS1, SAYSD1, OLFML2B, RALA, TMEM26, ZNF276, THBS3, PLA2R1, ORC1, TP53, ATL2, ANO6, MCAM, ROBO1, L3MBTL3, CDK6, MYH10, CCL1, MAGEC1, TEX11, ZNF429, ERGIC1, CACNG8, ANO4, SLCO1C1, PLEKHM2, AASDH, RNF128, AARS2, DOCK7, HIF1AN, CPLANE1, FAT2, RYR1, MTPAP, TTN, ACBD5, ATXN7L3, CNBD2, ZNF606, ENTHD1, ANAPC4, OSBPL7, ZNF729, NEFM, MAP1A, SCLY, CNTN3, ABTB3, FKBP10, BTBD16, PCDH18, PANX2, TBL3, ZNF395, SPAG17, CCDC88C, DOCK9, OR5D14, PRIM2, OR2Z1, NFKBIZ, RNF103, ZNF730, AGAP3, TUT1, ST6GAL2, NUP188, ANKRD29, PIPOX, TARS1, PPARA, DVL1, CEMIP, NEIL2, CASS4, NLRP13, TBC1D8B, CACNA1H, NELFA, DMRTA2, GRIK1, LRP5, WWP1, PLK1, APPBP2, SMAP1, CHST2, ADAMTSL3, LOXL2, FAM184A, WFDC3, STAT6, ALAD, SLC22A3, GRM5, THSD7A, ANKRD26, CIMIP2B, GTSF1L, RIN3, CIT, SLC2A3, UVRAG, NIBAN1, SIRPG, COLGALT2, CDH11, SH3RF2, PSG11, SYT1, MYADM, PLA2G4E, TEX52, PTK2B, MKI67, CHL1, NRG3, ZNF415, PIK3R2, NSUN6, HCFC1, BLTP3B, TRIM32, HAO1, OR2L2, CENATAC, SGK1, QRICH2, SYT17, ANK1, PKP3, FAM171B, DOCK1, OR5AR1, TLN2, ABCA13, LZTS3, IRS4, COL7A1, BIRC6, DST, NRK, AGBL1, ALOX5AP, PRSS55, LIG3, CEP89, KLC3, ANAPC1, POGLUT2, SYNE2, PFKFB1, HNRNPL, PPFIA2, GLI3, GOLGA6L6, GABRB1, BLNK, BMS1, BCAS1, VEZT, ITPKC, KIF1C, LRFN4, DAAM1, ZNF761, SNED1, TBC1D15, TEP1, TIMM17B, GABRA4, ASXL1, SERINC5, RBM45, PSG4, GNAL, TRABD2B, KCND2, UNC5B, CNIH3, PFKM, ATG2A, PICALM, IGF2R, KRT3, EFR3A, HRNR, ZNF28, OR5M10, ARHGEF9, CNTNAP3, CFAP20DC, PRDM14, POU3F2, TEAD4, KIF26A, ADAMTS6, SFRP1, PAQR9, COL25A1, FOXA2, PTCH1, HECTD4, COL14A1, FAM209A, EDEM1, LZTS1, RBM15, LZTS2, RGS11, TENM2, GVQW3, GRID1, TMPRSS7, PRPS1, ZBTB7C, KRTAP13-3, SCYGR4, SYNJ2, PURB, PYCARD, KLC1, PLXNA2, MUC17, PRRX1, FAM120A, RPTN, SERPINA3, CPNE5
Column: 41598_2025_95142_MOESM8_ESM.csv--Unnamed_2

Genes (186): ZFP30, SCNN1D, KRAS, KCNK10, DTYMK, UTP20, CT47B1, TBC1D32, MAGEL2, PRR22, BOP1, TCHHL1, BIRC6, WASF2, ZNF420, TPR, ADORA2A, MMP8, SGSM1, CSPP1, DCAF12L1, OR52E2, FUT1, ARID1B, SECISBP2L, OR13C5, APC, XKR7, SIGLEC7, FKBP4, EBF4, KAT8, GRK1, CACNA1C, DHRS4, HCFC2, SLC32A1, MADCAM1, TRERF1, ALDH1B1, SCNM1, AACS, TMEM63B, ZNF491, SLAMF8, ELFN2, PREX2, FGF5, ABCA13, P2RY8, CSMD2, TMCC2, ZNF469, UNC80, C1QTNF7, FLT4, LINGO4, CRY2, ARID1A, ZNF205, ACCS, PHAF1, FBXW7, PAMR1, ELF3, ASXL3, CRYBB1, AKAP6, TRIM49, OR1F1, ACE, ADAMTS7, TMEM151A, DEK, IP6K2, UGT2B17, CELF4, AMIGO2, SEMA3D, WDR87, NOTCH1, STX1B, SCN2A, FBXO31, FASN, LPAR5, TLE7, POLN, SBSPON, CEP192, ATP8B2, PABPC4L, KRTAP4-1, ZFPM1, TRIP10, KMT2C, SLC39A11, DOCK10, SF1, MARCO, MYBPC3, BCORL1, SNU13, MTA3, ZNF213, DEAF1, POGLUT2, XRCC1, FSD1, IL13RA1, PCDHA11, RBM12B, CDH5, MARCHF11, CETP, KNDC1, TMEM120A, UBTF, ADGRB1, CNGB1, MGAT3, DCDC1, GJA5, CEL, ZNF117, ADAMTS18, ANKRD36C, CPNE5, ADAMTS16, ZNF254, PCDHA2, EIF3H, SLC9B1, PSG1, FCSK, ADGRB3, TSHZ3, MRGPRX3, PCDH8, ZNF487, NOA1, PIAS4, DOP1B, RLN2, BRSK2, KIF21B, ELOVL1, SMAD4, FGA, ZAN, SEC16A, DNAH11, PKD1, ACOX1, GOLGA6L2, ARX, ZNF835, OSBPL1A, FGF14, ZNF708, GPR83, FAM135B, ZNF486, SSC5D, PDCD11, LY86, USP54, SCN3A, REM1, OR8J3, USP42, PDE5A, IARS2, ZNF557, KIF11, CLSTN3, A3GALT2, KMT2D, UMODL1, ASB15, ARID3A, PTH2, DIPK2B, GPR26, PCNT, UBQLN3
Column: 41598_2025_95142_MOESM9_ESM.csv--Unnamed_2

Genes (112): AFF1, PHLDB3, KIZ, ATAD2B, COL6A5, CSK, WDFY3, DNAH11, GLI2, TLK1, LRCH4, MAGEF1, SPDYE1, HDX, HMCN1, TIGD3, KCNA5, SKAP2, ATG2A, BARX2, RERE, SOX5, KAT2B, COL3A1, NIBAN1, TMEM266, SLIT2, MCCC2, OR51C1, PIK3C2G, OR52B6, COMTD1, VN1R4, NBPF9, TAF1L, VSIG10L, ZNF831, ADGRB1, NUP50, STK32B, ZBTB46, NELL1, TCF21, SSBP2, ZFP41, KCNN3, CSE1L, WDR49, MUC3A, COL11A1, TMBIM4, TNFAIP3, ERICH3, ASCC1, NLRP8, ZMIZ2, ERICH6B, SPATA22, ANKRD13D, CLIC6, PRG4, PAK2, UBE2W, CENPV, CROCC2, SPATA21, TRIM43B, ACAP2, HEYL, FRA10AC1, NME8, MAK16, BMPR1B, MAML2, ZNF724, HTT, ZNF613, ADAMTSL1, DUSP2, PIEZO1, ANKRD35, KMT5A, FUT9, PTPRT, ARL4C, TGM5, TIGD2, SMR3A, RNF144B, IKBKE, ANO2, NKX2-4, ZNF234, MYLK, METTL26, UNC93A, ZNF551, SUV39H1, MAP7D3, GLB1L3, NPIPB5, ABCC3, TSHZ2, ZNF324B, INPP4B, CD163L1, PHLPP1, TSGA10IP, RFPL1, CEACAM5, OR52I2, SP8
Column: 41598_2025_95142_MOESM10_ESM.csv--Unnamed_2

Genes (149): KRTAP4-2, CCER1, IL1R2, ADCY9, DEAF1, ANAPC1, SHANK2, NEIL3, FLT4, ETV7, LMF2, H4C2, PCDHA8, DCAF11, EFCAB5, DNAH3, HERC1, ANKRD30B, TPCN2, PRKD2, PLEKHA7, YARS2, TENM3, CHM, OR4S2, DOCK1, TYW1B, GDPD5, ARHGEF11, HMX1, MAGEC1, KIF26A, GPR158, RBFOX1, MAGI2, FN1, ZSWIM9, EBF2, MYCBP2, DPP4, NME3, HIVEP1, ALDH3A1, IRX4, CSMD3, LRRC57, KCNQ1, RBMXL3, ZNF316, NRP2, FFAR2, PROX1, ZNF717, OR56A1, NLRP5, ATP10D, RIPOR2, SPRED3, USH2A, RAB43, SIRT1, ZNF853, KMT2D, EFNB2, CFAP58, C6, TFCP2, LRIG2, CHD8, PRXL2C, NDST4, RFX2, STK39, USP8, ITGB6, PLXND1, ARFGEF1, TPTE2, MGLL, FAT3, UBR4, UBE2F, VWF, RPS15, SOX1, JCAD, HELZ2, ASCL4, TBC1D10C, DNAH7, TM2D3, SIX6, TP53, MEIG1, PRB2, THSD7A, CIAO3, FAM47A, DBN1, MARCHF11, IGF2BP3, ANO2, CNTNAP5, NOVA1, CEP112, DLK1, CLIP1, GRM1, ZNF28, LINGO2, ITIH5, KHDC1, SFSWAP, LIFR, ZNF536, RHOT1, COL27A1, IL22RA1, ZNF282, PHLDA1, ATP11A, MALRD1, ZNF547, GOLGA4, CUBN, STAC2, STOM, CPNE8, DROSHA, MUC5B, GNA15, C6orf132, ZNF568, CACNA1G, EIF4G1, ADGRL4, SORCS2, DCAF12L2, SPTAN1, SLC39A12, NEFH, FTMT, CLEC14A, SMARCD2, TEX13C, GPAT4, ABCC5, KCNK17, PLIN4
Column: 41598_2025_95142_MOESM11_ESM.csv--Unnamed_2

Genes (202): PPP1R9B, CLCN2, IQSEC2, SSC5D, ZBTB47, MPHOSPH8, DCAF17, HIVEP2, DPH7, MYOCD, SOX30, BDH2, FAM91A1, PLCG1, NPIPB15, RNPS1, CPAP, ATP7A, MPDU1, PASK, CSMD3, UGGT2, OVOL2, ZBTB16, ARHGEF40, SCAF8, RNF145, FIGNL2, SETDB1, PRPF3, PLA2G6, DFFB, TAOK3, CDH13, PLCD1, CAPN2, GBF1, FLG2, CYP4V2, TIAM1, RYR3, DOK5, PDZD2, TRPC7, IFT38, FRAS1, MAGEE1, RGS22, TFE3, LARP1B, FAT1, SPTBN5, CNTNAP5, SAXO6, CBFA2T2, PCDHB2, TM9SF3, ABI1, GNAI1, TCHH, CSPG4, MAPK12, AFF3, COL6A6, CXCR2, CCT3, ANK3, TVP23A, DNHD1, DNAH9, OR5K1, STAC2, WNK4, ECD, AMER3, CCDC9, OR52L1, SEMA5A, HKDC1, EYS, DNAH11, ARHGAP31, DCAF11, HERC2, YBX3, YEATS2, HBP1, ACADSB, SLCO2B1, PLEKHH1, CCDC17, ALDH7A1, IGFN1, TRIM58, IGFLR1, BAHD1, PNMA8B, FLOT2, ZBTB26, PELP1, MELTF, KRTAP13-2, IP6K1, NLGN3, TBC1D8, GOLGA6L6, SMARCD2, TRAP1, GJA10, DBN1, H2AZ2, EDEM3, NEK4, MGA, B4GALT4, HSD17B10, OR5AC2, HOXD1, MYH9, ITGB5, PCDH11Y, LIG3, RNGTT, NHERF4, COL21A1, SLC35F5, TEX13C, GABRD, ATP7B, SUFU, ATP10A, PRPF6, DNM2, MIXL1, OTOA, TONSL, ZBTB39, C1orf216, KCNH1, EPPK1, SPATS1, FCGBP, TRAF1, RPP14, TTN, WDR64, UTRN, ZNF563, NBEAL2, MPLKIP, KIAA0753, LRRK2, SLC28A1, LTBP4, ADGRG5, RBMXL3, POLQ, CDK5RAP2, GAS2L2, KAT8, FKRP, BIRC3, ITPRID2, DSPP, PHC3, ZNF408, IFT54, AGRN, GOLGA6L7, NALCN, NEURL1B, TAS1R1, NEFM, MGAT4B, ATN1, SYNE1, NARF, MOB4, NPIPB2, POLD2, OR8B4, DENND3, RANBP3, CFAP46, PIGR, NUP85, SRPK3, SLC25A27, PIK3C2G, CTSA, KPNA3, NSD1, RUFY1, CHTF18, TUT7, PCSK9, ALDH1L2, KANSL3, ANO7, CAND1, FLT4, ELP1
Column: 41598_2025_95142_MOESM12_ESM.csv--Unnamed_2

Genes (179): CDH3, TECTA, DISP3, CADPS, EGR1, IRF2BPL, ESPN, ADCY9, HDAC9, XKR5, ZNF609, CFAP97, CENPF, ZAN, SPATA25, RASA1, ZBTB11, FAT4, TCEANC, SLC4A2, CDH4, NDN, GORAB, POLG, WDR86, NUP50, NPIPB2, XKR4, SWAP70, ATG4A, MX1, PCARE, IKZF1, NIN, AICDA, FAM20C, PRDM9, KNL1, KY, ANK1, HES4, PCSK9, NCOA4, TRO, CACNA1F, TYR, RAD21, APOA4, TAS2R38, IGHMBP2, TESK1, HIVEP2, DNAH8, CLRN2, OSBP, TMC6, TMEM33, SLCO1B1, ZNF721, LRP2, SLC25A23, KCNMB1, CAMK2B, LARP4B, BLTP1, NKX2-3, RPL13A, WDPCP, FAM114A1, MUC5AC, MEIS1, PSG1, TMEM158, ZSWIM9, FRMD4B, CCPG1, JUNB, USP31, PRSS36, POGK, TOR1AIP2, RWDD3, HCLS1, ZNF541, NF1, CFAP73, ACVR2A, FTHL17, THAP3, AEBP1, CLCNKB, CAPN1, PEG3, GVQW3, H2AC14, FAM90A1, FAM120C, MCM9, MAPKBP1, NAMPT, SHROOM3, PDE6A, CABLES1, GMPR, FREM3, KRT73, ZNF879, PTPRS, TMEM134, MROH5, UBE4B, EVC2, VPS51, MDN1, TRIOBP, UBTF, MYO18B, NKAPL, SORD, DSP, OR8H3, ATXN1, GPLD1, GRIN2D, EMILIN3, MRI1, LAMC1, AMBRA1, FBXW10, PTPN4, SPICE1, HCFC1R1, CCDC88B, ZNF488, GRID1, TNS1, BRWD3, WDR90, PNMA8B, PRKCB, UBR4, ZFHX4, COX20, HIVEP1, PACSIN3, ITIH6, SZRD1, KIFC3, SYDE1, RS1, DNAH2, CCDC154, TPBG, SPATA31A1, NBPF1, HK3, DCLK3, PIK3CD, LRRC36, HGS, CATIP, ABCF3, SPTBN2, SPTBN4, ITIH2, SLC26A11, OSCP1, LAS1L, TP53, MCC, CRPPA, PLAC1, SGCZ, ADAMTSL3, SCO1, ZNF576, SYVN1, ATM, LRFN4
Column: 41598_2025_95142_MOESM13_ESM.csv--Unnamed_2

Genes (111): CEP295NL, DSCAML1, IRX6, MYO9A, EPHA2, CAMSAP1, YLPM1, KIF19, UBE4B, POGZ, KDM6A, TRABD, ZNF831, TBX3, SCNN1G, ZMAT1, KCNK13, DGCR6L, TNRC18, ZPBP, LAMA4, USP9X, VPS13B, TPRN, GATA6, HTR1E, RHBDD3, SOX5, SLC24A3, SNX13, CRB2, SNX18, CENPF, MGMT, NEFM, MCM5, NINL, KCNG2, POR, MCUR1, FBXO42, PHF3, ETNK1, SAMTOR, IL23R, TGOLN2, ARAP3, TSPAN15, ZNF654, CYP7B1, CHST13, CD1D, PDE4D, CELA2A, FOXB2, TMEM102, ARID1A, SDR42E2, HACD3, SLC12A5, BRWD3, HACL1, KRT5, NWD1, SCP2D1, ZFHX3, CAPN2, MLH3, CPA3, DMP1, SYNE1, RIMBP2, ANO6, HMGCL, SAMD9, MON2, IRF2BPL, ADAMTSL3, ST8SIA6, ERBB2, SPRR2E, SCN3B, TELO2, IGFBP4, DDHD1, FYB2, POTEG, LRP6, ARGFX, OR4M1, BRINP1, PGM2, UBQLNL, DAW1, EVC2, DAB2IP, PNPLA7, INPP5D, PLEKHO1, SAXO5, PCNX1, SLC16A7, IGSF22, MS4A14, TPGS1, POTEM, MDGA2, TECRL, ARNT2, MTM1, MAZ
Column: 41598_2025_95142_MOESM14_ESM.csv--Unnamed_2

Genes (118): MAP7D2, MYO15A, NEXMIF, DROSHA, IL4I1, NBPF9, CHPF, ZFP36L2, FAM227B, SMAD4, MYH8, GOLGA6A, ZNF628, ZBED8L, NBPF12, IL13RA1, TSC2, KCNIP3, RNPEPL1, OTOGL, KRTAP10-4, ZFHX4, EVX2, ADAMTS12, ADAMTS17, ITIH5, GPC6, PEX6, ARFIP2, IMPA1, OR52E5, UBE3C, MAP2K4, NBPF10, OR4C16, NCOA7, KMT2D, CLIP2, IL17RC, NEUROG2, ADAM21, TCERG1, DMD, GCM2, TRIM51, KIF12, TASOR2, PRAG1, SLC9B1, YWHAB, RAD54B, ZNF318, NR5A2, USP16, NXPE1, MYL1, EMILIN3, ICAM4, CCDC83, GNAT3, ANKRD16, UFL1, ULK1, PPP1R27, OPCML, ATRNL1, NYAP1, FPGS, DEDD, SDK1, OGFR, STOM, VWF, RRAGA, RYR3, SHANK1, CPN1, SANBR, RALGAPB, TUBB8, SLC4A5, ANKRD11, ITGA9, MDN1, SV2A, KDM6B, PTPRU, ZNF71, FBN1, SLC36A2, STARD9, LOXHD1, CCDC60, CLMN, HEXD, SLC4A8, TECTA, TRIM14, TECPR2, RELT, STRN, PCDHB4, COL11A1, TOX3, EGFLAM, TP53, ENC1, SP8, OR5AR1, SPTAN1, FMN2, TRIM49, SLC6A6, ADAMTS4, PCDHB2, NEFH, BSN, CSMD2
Column: 41598_2025_95142_MOESM15_ESM.csv--Unnamed_2

Genes (75): ARID2, ELF3, ACVR2A, MYH9, SPTAN1, GRM3, KDM6A, ERBB2, ARID1A, PIK3CA, CUL1, PTCH1, NBEA, CDK6, GNAI1, PTPRU, ARAP3, KMT2D, TP53, RAD21, ATM, DROSHA, APC, ZFP36L2, DHX15, ALK, TRIP10, MAGI2, SMAD4, PTPRT, KMT2C, MLH3, TNFAIP3, ASXL2, ITGA9, UBR5, SETDB1, HCFC1, HERC2, RHOT1, PIK3R2, DCAF12L2, MEN1, BCORL1, FN1, RBM10, TSC2, ZFHX3, FAT3, ARID1B, MPLKIP, HDAC9, COL1A1, LARP4B, MAP2K4, IRS4, FBXW7, CHD3, INPP4B, IKZF1, CSMD3, ASXL1, FLT3, BIRC6, USP8, POT1, CNBD1, KRAS, MYH10, BRAF, TMC6, EPHA2, CHD8, NFE2L2, CEP290
Column: 41598_2025_95142_MOESM17_ESM.xlsx-Sheet1-Unnamed_1

Paper: PMC11954897
